Gene lists read by software from the paper's tables and supplementary files (Rummagene). Names were converted to human gene symbols, whatever the organism studied; row order is not kept.

Genes (22): STAT4, TAGAP, CD28, PADI4, HLA-C, IL2RB, CCL21, CTLA4, IL2RA, FCGR2A, REL, BLK, PRDM1, CD40, TNFSF14, PTPRC, CD244, AFF3, TRAF1, KIF5A, PTPN22, PRKCQ
Column: v1.xml-Table_1-Candidate_gene

Paper: PMC3121048
